Paper: PMC10866903 (part 2 of 2)
Gene lists read by software from the paper's tables and supplementary files (Rummagene). Names were converted to human gene symbols, whatever the organism studied; row order is not kept.

Column: 41598_2024_53999_MOESM2_ESM.xlsx-HCI-002-gene
Genes (751): ABRACL, ACAT1, ADI1, ADISSP, AHCY, AKR7A2, ALDOA, ANAPC11, ANP32B, ANP32E, ANXA1, AP2S1, APOC1, APOE, AQP4, ARF1, ARF6, ARL4A, ARL6IP1, ARL6IP4, ARPC1B, ARPC2, ARPC5, ASPH, ATAD2, ATAD5, ATOX1, ATP5F1A, ATP5F1B, ATP5F1C, ATP5F1D, ATP5F1E, ATP5IF1, ATP5MC1, ATP5MC2, ATP5MC3, ATP5ME, ATP5MF, ATP5MG, ATP5MK, ATP5PF, ATP5PO, ATP6V1F, ATRAID, AURKB, B2M, BANF1, BAZ1A, BCAN, BCAP29, BEX3, BHLHE40, BIRC5, BLVRB, BTF3, BTG1, BTG2, BUB3, C12orf57, C1QBP, CACYBP, CALD1, CALM2, CALM3, CAV1, CBX3, CBX5, CCDC34, CCL2, CCN2, CCNB1, CCNB2, CCND1, CCNI, CCNL1, CCT2, CCT4, CCT5, CCT6A, CCT7, CD164, CD320, CD59, CD9, CDCA3, CDK1, CDK4, CEBPD, CENPF, CENPK, CENPN, CENPU, CENPW, CFAP20, CFL1, CHCHD2, CHI3L1, CISD1, CKLF, CKS1B, CKS2, CLDN1, CLDN4, CLDND1, CLNS1A, CLSPN, CMAS, CMSS1, CNN3, COA1, COPE, COX17, COX5A, COX5B, COX6C, COX7A2, COX7A2L, COX7B, COX7C, COX8A, COXFA4, COXFA4L2, CRABP1, CRABP2, CRYAB, CX3CL1, CXCL2, CYBA, CYC1, CYCS, CYP1B1, DBI, DCXR, DDX39A, DDX5, DEGS1, DEK, DGUOK, DNAJB6, DNAJC9, DNMT1, DNPH1, DNTTIP2, DPM1, DPY30, DRC8, DSC2, DSTN, DTYMK, DUT, DYNLT1, EEF1A1, EEF1B2, EEF1D, EI24, EIF1, EIF2AK1, EIF2S2, EIF3E, EIF3F, EIF3H, EIF3I, EIF3K, EIF3L, EIF4E, EIF5A, ELOB, ELOC, EMG1, EMP1, EMP2, ENO1, ENSA, ENY2, ERH, ESD, ETFB, EXOSC8, EZR, FABP5, FAM174C, FDPS, FIS1, FKBP1A, FOLR1, FOSB, FRZB, FTH1, FTL, FXYD3, GABARAPL2, GADD45A, GADD45B, GADD45G, GADD45GIP1, GAPDH, GDI2, GGCT, GGH, GLOD4, GLRX3, GMNN, GNB2, GPAA1, GPM6B, GPX3, GSTO1, GSTP1, GTF2I, GTF3A, GUCY1A1, H1-2, H1-3, H1-4, H1-5, H2AZ1, H2AZ2, H3-3A, H3-3B, H4C3, HACD3, HAT1, HDAC2, HELLS, HERPUD1, HEY1, HIGD1A, HINT1, HLA-A, HLA-B, HLA-C, HLA-E, HMG20B, HMGA1, HMGB1, HMGB2, HMGB3, HMGN1, HMGN2, HNRNPA1, HNRNPA2B1, HNRNPA3, HNRNPAB, HNRNPD, HNRNPDL, HNRNPM, HP1BP3, HPRT1, HSBP1, HSD17B10, HSP90AA1, HSP90B1, HSPA8, HSPA9, HSPB1, HSPD1, HSPE1, ID4, IDH2, IER2, IER3, IFITM3, IFNGR1, IFT25, IGFBP2, IL32, ILF2, INHBA, ISOC1, ISOC2, ITGB1BP1, ITGB6, ITM2B, JPT1, JUNB, KDELR1, KDELR2, KHDRBS1, KIF20B, KIF22, KIF5B, KLF6, KPNA2, KRT10, KRT23, KRT5, KRT8, LAPTM4A, LDHA, LDHB, LGALS1, LMNB1, LMO4, LRRCC1, LSM2, LSM3, LSM4, LSM5, LSM7, LTAP1, LY6E, LYAR, LYPLA1, LYRM4, MACROH2A1, MAD2L1, MAF1, MAGOH, MAGOHB, MANF, MARCKSL1, MCM3, MCUR1, MDH1, MDH2, MDK, MED28, MEST, METTL26, METTL5, MGP, MGST1, MICOS10, MIF, MIS18A, MKI67, MKKS, MLLT11, MMADHC, MORF4L1, MPHOSPH10, MPHOSPH6, MRPL11, MRPL12, MRPL13, MRPL15, MRPL17, MRPL23, MRPL27, MRPL3, MRPL37, MRPL42, MRPL47, MRPL48, MRPL51, MRPL52, MRPL55, MRPL57, MRPS15, MRPS21, MRPS23, MRPS26, MRPS33, MRPS6, MSRB2, MT1X, MT2A, MTCH2, MTHFD2, MYC, MYL12A, MYL12B, MYL6, MZT1, MZT2A, MZT2B, NAA38, NACA, NAP1L1, NCOA7, NDRG2, NDUFA11, NDUFA12, NDUFA2, NDUFA6, NDUFAB1, NDUFAF6, NDUFB10, NDUFB11, NDUFB2, NDUFB4, NDUFB7, NDUFC1, NDUFS3, NDUFS5, NDUFS6, NDUFV1, NDUFV2, NEDD8, NENF, NFKBIA, NME1, NOL7, NPM1, NPM3, NR4A1, NUCB2, NUCKS1, NUDCD2, NUDT1, NUF2, NUSAP1, NXT1, OAT, OAZ2, ODAM, OLFM4, ORC6, ORM1, OST4, OSTC, P4HB, PA2G4, PAFAH1B3, PAICS, PARK7, PARP1, PCBP2, PCLAF, PCMTD1, PCNA, PDAP1, PDCD4, PDCD5, PDIA6, PDZK1IP1, PEBP1, PERP, PFDN2, PFDN4, PFDN5, PFN1, PFN2, PGK1, PHB1, PHB2, PHF14, PHF5A, PHPT1, PIN4, PKM, PLK2, PLP2, PMAIP1, PMF1, PNRC1, POLD2, POLR2F, POLR2G, POLR2K, POMP, POP7, PPDPF, PPIA, PPP1CA, PPT1, PRC1, PRDX1, PRDX2, PRDX4, PRKDC, PRMT1, PRPF40A, PSIP1, PSMA1, PSMA4, PSMA5, PSMA7, PSMB1, PSMB2, PSMB3, PSMB4, PSMB5, PSMB6, PSMB7, PSMC3, PSMD14, PSMD2, PSMD4, PSMD7, PSME2, PSMG2, PTGES3, PTMA, PTMS, PTP4A2, PTPRF, PTTG1, PXMP2, PYURF, RAB18, RAB5C, RAB5IF, RAC1, RACK1, RAD21, RAD51AP1, RALY, RAN, RANBP1, RBBP4, RBBP7, RBM27, RBM3, RBMX, RBX1, RCN2, RERG, RHEB, RIPK2, RNASEH2A, RNASEH2C, RNLS, RNPS1, RPA3, RPAIN, RPL10, RPL10A, RPL13, RPL13A, RPL14, RPL15, RPL18, RPL18A, RPL19, RPL21, RPL22, RPL23, RPL23A, RPL24, RPL26, RPL27, RPL27A, RPL28, RPL30, RPL31, RPL32, RPL34, RPL35, RPL35A, RPL36, RPL36A, RPL37A, RPL38, RPL39, RPL41, RPL5, RPL7, RPL8, RPLP1, RPLP2, RPN2, RPS11, RPS12, RPS14, RPS15, RPS15A, RPS16, RPS18, RPS19, RPS2, RPS20, RPS21, RPS23, RPS24, RPS25, RPS26, RPS27, RPS27A, RPS28, RPS29, RPS3, RPS5, RPS7, RPS9, RSL24D1, RSRC1, RTN4, S100A1, S100A10, S100A11, S100A14, S100A4, SAA1, SAE1, SAT1, SBDS, SCPEP1, SDC1, SDC2, SDF2L1, SEC61G, SELENOH, SELENOM, SERBP1, SERF2, SET, SFN, SGO1, SH3BGRL3, SHMT2, SIVA1, SKP1, SLBP, SLC25A3, SLC25A39, SLC25A5, SLC38A1, SLCO1A2, SLIRP, SLPI, SMC1A, SMC2, SMC3, SMC4, SMIM19, SMR3B, SMS, SNRPA1, SNRPB, SNRPC, SNRPD1, SNRPD2, SNRPD3, SNRPE, SNRPF, SNRPG, SOD1, SOD2, SON, SOX4, SOX9, SPARC, SPARCL1, SPC25, SPPL3, SPTSSA, SRCAP, SRI, SRP14, SRP9, SRSF2, SRSF3, SRSF5, SRSF9, SSBP1, SSNA1, SSR2, SSR4, SSRP1, ST13, STIP1, STMN1, SUB1, SUMO2, SUPT16H, SYNCRIP, SYPL1, TACSTD2, TAF7, TALDO1, TANK, TAX1BP1, TBCA, TBCB, TCEA1, TCP1, TGFBI, TIMM10, TIMM13, TK1, TM4SF1, TMBIM6, TMED2, TMEM106C, TMEM123, TMEM14C, TMEM59, TMPO, TMSB10, TMSB4X, TNFRSF12A, TNFSF10, TOMM20, TOMM40, TOMM5, TOP2A, TPD52, TPI1, TPM1, TPM3, TPX2, TRAM1, TRAP1, TRAPPC2L, TRIR, TRMT112, TSC22D1, TSEN15, TSPAN8, TTC3, TTYH1, TUBA1A, TUBA1B, TUBA1C, TUBB, TUBB4B, TXN, TXN2, TXNDC17, TXNL1, TXNL4A, TYMS, U2AF1, UBA52, UBC, UBE2C, UBE2D3, UBE2N, UBE2T, UBE2V2, UCHL3, UCHL5, UFD1, UQCC2, UQCC3, UQCR10, UQCRB, UQCRH, UQCRQ, URI1, VAPA, VCAN, VDAC1, VDAC2, VDAC3, VKORC1, VPS29, XBP1, XRCC5, XRCC6, YBX1, YEATS4, YWHAE, YWHAH, YWHAQ, ZFAND5, ZFP36, ZFP36L1, ZNHIT1, ZWINT

Column: 41598_2024_53999_MOESM2_ESM.xlsx-MCF7-Unnamed_0; 41598_2024_53999_MOESM2_ESM.xlsx-MCF7-gene
Genes (232): ABRACL, ACTB, ACTR3, ADIRF, AGR2, AHSA1, AKR1C2, ANP32B, ANXA2, ANXA3, ARL6IP1, ARPC2, ARPC5, ATP5F1E, ATP5MC1, ATP5PB, ATP6V0E1, ATP6V1G1, AURKA, B2M, BASP1, BBLN, BCAS2, BEX3, BID, BUD23, CACYBP, CCNB1, CCNI, CCT4, CD47, CD59, CD63, CDK1, CDK4, CDKN3, CEBPB, CENPN, CEP15, CFL1, CHLSN, CHMP5, CHPT1, COPS9, COX6C, COX8A, COXFA4L3, CRABP2, CRIP2, CST3, CSTB, CTSL, CYBA, CYP1B1, DCPH1, DCXR, DEK, DNPH1, DPM1, DSTN, DTYMK, DUT, EEF1A1, EEF1D, EID1, EIF1, EIF4A2, EMC3, ETFA, FTH1, FTL, FXYD3, GDF15, GGCT, GINS2, GNAS, GPX4, GSTM3, GUK1, H1-2, H2AJ, H2AZ1, H2BC12, H4C3, HES1, HMGB1, HMGB2, HMGB3, HMGN3, HNRNPA1, HNRNPA2B1, HNRNPA3, HNRNPD, HNRNPDL, HNRNPH3, HNRNPM, HSP90AA1, HSP90AB1, HSPB1, HSPD1, HSPE1, HTATIP2, ID1, ID3, IFNGR1, ILF2, ITM2B, JUNB, KRT7, KRT81, KTN1, KYNU, LAGE3, LAMTOR5, LAPTM4A, LCN2, LGALS3, LSM5, LXN, LY6E, MAD2L1, MAP1LC3B, MARCKSL1, MGST1, MRPL55, MRPL57, MT2A, MYL12A, MYL12B, MYL6, NAA20, NDUFB1, NELFCD, NFKBIA, NHERF1, NHP2, NOP16, NPC2, NR2F2, NUCKS1, NUCLEOLIN, NUPR1, OCIAD2, PABPC1, PCLAF, PDLIM1, PDLIM7, PERP, PKIB, POLR2L, POLR3K, PPIC, PRDX5, PRELID3B, PRSS23, PRXL2A, PSMA5, PSME1, PTGES3, PTGR1, PTTG1, RAB32, RAC1, RAD51C, RAE1, RAN, RANBP1, RDX, RHOBTB3, RPA3, RSL24D1, RTF2, RTN4, S100A10, S100A11, S100A6, S100A8, S100A9, S100P, SAT1, SDCBP, SDF2L1, SELENOW, SERF2, SET, SH3BGRL, SH3BGRL3, SIKE1, SIVA1, SLC25A39, SLIRP, SNRNP25, SOD2, SOX4, SPTSSB, SQLE, SQSTM1, SRSF7, SSR4, STARD10, STC2, STMN1, SYNCRIP, TACSTD2, TAGLN2, TFF3, TFG, THOC7, TK1, TMBIM6, TMEM59, TMSB10, TMSB4X, TPM1, TPM4, TRAM1, TUBA1A, TUBA1B, TUBB, TXNDC17, TXNRD1, UBC, UBE2C, UBE2T, VAMP8, VKORC1, VMP1, XBP1, YWHAZ, ZFAND6, ZFP36L1, ZWINT

Column: 41598_2024_53999_MOESM2_ESM.xlsx-SKBR3-Unnamed_0
Genes (447): ABRACL, ACTB, ACTG1, ACTR3, ADIRF, AGR2, AHNAK, AKR7A2, ANXA2, ANXA3, ANXA4, ANXA5, AQP3, ARHGDIB, ARL6IP1, ARPC2, ARPC3, ATAD2, ATP5IF1, ATP6V0E1, ATP6V1G1, B2M, BACE2, BAMBI, BCAP29, BCAP31, BIRC5, BTG1, BUB3, C19orf33, CACYBP, CALD1, CALM1, CALM2, CAPS, CAPZB, CARHSP1, CAST, CAV1, CCAR1, CCDC50, CCN1, CCNB1, CCND1, CCT2, CCT4, CCT5, CCT6A, CCT8, CD47, CD59, CD63, CD9, CDC20, CDC42, CDC6, CDK1, CDK12, CDKN2A, CDKN3, CEBPB, CENPF, CENPW, CFL1, CHMP5, CHPT1, CKS1B, CLDN4, CLDN7, CLIC3, CLTA, CLTB, CLU, CMC2, COTL1, COXFA4L3, CPVL, CRACR2B, CSRP1, CST6, CTSA, CYCS, CYP1A1, CYSTM1, DCAF13, DCTN3, DDIT4, DDX39A, DEF8, DEGS1, DEK, DHRS2, DHRS7, DNAJA1, DNAJC9, DNPH1, DPM1, DRAM2, DSCC1, DSTN, DTYMK, DUT, DYNLL1, DYNLT1, EBNA1BP2, EBP, EDN1, EDN2, EFNA1, EI24, EIF1, EIF3M, EIF4A1, EIF4G2, ELF3, ELOC, EMC9, ENO1, ENY2, EPCAM, ERBB2, ERH, FAM3C, FASN, FBLN1, FBXO32, FDPS, FHL2, FKBP1A, FTH1, FTL, FXYD3, GCHFR, GCLM, GGCT, GGH, GLRX, GLYATL2, GNAS, GPNMB, GPRC5A, GRB7, GSTM3, GTF2A2, GTF3A, GUK1, H1-2, H1-3, H2AZ1, H2AZ2, H3-3B, H4C3, HEBP2, HERPUD1, HES4, HLA-E, HMGB1, HMGB2, HMGB3, HMGN2, HMGN3, HNRNPA0, HNRNPA1, HNRNPA2B1, HNRNPC, HNRNPH3, HNRNPM, HNRNPR, HRAS, HSP90AA1, HSP90AB1, HSPA5, HSPB1, HSPD1, HSPE1, ID2, ID3, IFITM3, IFT25, IGFBP5, IGFBP7, ILF2, ILK, ITGB6, ITM2B, JAK1, JPT1, JTB, JUN, JUNB, JUP, KIF22, KRT18, KRT19, KRT4, KRT7, KRT71, KRT72, KRT8, KRT81, KRT82, KTN1, LACTB2, LAMP2, LDHA, LDHB, LEPROT, LGALS1, LGALS3BP, LIMA1, LMNA, LMTK3, LRRC26, LSM2, LSM5, LSR, LXN, MAP1LC3B, MARCKSL1, MCUB, MDH1, MED10, MGLL, MKI67, MMADHC, MMEL1, MMP24OS, MORF4L2, MPC1, MPHOSPH6, MRPL13, MRPL47, MRPS28, MT1X, MT2A, MYL12A, MYL12B, MYL6, MYL9, MZT1, NAA20, NDUFA9, NDUFAF8, NENF, NFKBIA, NPC2, NQO1, NUCB2, NUCKS1, NUDT1, NUPR1, NUSAP1, OLR1, ORMDL2, OST4, PAFAH1B3, PAWR, PCLAF, PCMT1, PCNA, PCP4, PDCD5, PFDN4, PFN1, PGK1, PGRMC1, PLAAT3, PLP2, PMEPA1, PMF1, PPP1CC, PPT1, PRELID1, PSAP, PSMA1, PSMA4, PSMA5, PSMA7, PSMB1, PSMB6, PSMC2, PSMC3, PSMC4, PSMD14, PSMD3, PSME1, PSME2, PTGES3, PTMA, PTMS, PTPRF, PTS, PTTG1, PYURF, RAB18, RAB2A, RAB32, RAB5IF, RAB7A, RAB9A, RABGGTB, RAC1, RAD21, RAD23B, RAN, RANBP1, RBBP7, RDX, REEP3, REEP5, RFC4, RGS10, RHOB, RHOC, RNF114, RPA3, RPL12, RPL13A, RPL22L1, RPL28, RPL34, RPL37A, RPL39L, RPS12, RPS18, RPS19, RPS2, RPS27, RPS28, RPS29, RRBP1, RRM2, RSU1, RTN4, S100A10, S100A11, S100A14, S100A16, S100A6, S100A8, S100A9, S100P, SAC3D1, SAR1A, SAT1, SDF2, SDF2L1, SDHB, SEC62, SELENOM, SELENOS, SELENOW, SFT2D1, SH3BGRL3, SIVA1, SKIL, SLC3A2, SLIRP, SLPI, SMC2, SMC4, SMS, SNRPB, SNRPC, SNRPG, SNX2, SOD2, SOX4, SQSTM1, SRCAP, SRD5A3, SRI, SRP14, SRP9, SRSF3, SSB, STARD10, STMN1, SUMO2, SYNGR2, TACSTD2, TAF7, TAGLN2, TAP1, TAX1BP1, TBCA, TCP1, TERF1, TES, TEX30, TFDP1, TFG, TFPI2, TGIF1, TIMM17A, TK1, TMA7, TMBIM6, TMEM106C, TMEM14C, TMEM40, TMEM50A, TMSB10, TMSB4X, TNFRSF12A, TOP2A, TPD52, TPM1, TPM4, TPRKB, TPT1, TRAF4, TRAM1, TSEN34, TSPAN13, TTC3, TUBA1B, TUBA1C, TUBB, TUBB4B, TXNL1, TXNRD1, TYMS, UBC, UBE2C, UBE2D1, UBE2E1, UBE2H, UBE2K, UBE2T, UBXN4, UFD1, UQCRC2, VAMP8, VCL, VGLL1, VKORC1, VPS29, XBP1, YWHAB, YWHAH, YWHAQ, ZDHHC12, ZFAND6, ZFP36L1, ZNF706, ZWINT

Column: 41598_2024_53999_MOESM2_ESM.xlsx-SKBR3-gene
Genes (460): ABRACL, ACTB, ACTG1, ACTR3, ADIRF, AGR2, AHNAK, AKR7A2, ANXA2, ANXA3, ANXA4, ANXA5, AQP3, ARHGAP29, ARHGDIB, ARL6IP1, ARPC2, ARPC3, ATAD2, ATP1B1, ATP5IF1, ATP6V0E1, ATP6V1G1, B2M, BACE2, BAMBI, BAZ1A, BCAP29, BCAP31, BIRC5, BRI3, BTG1, BUB3, C19orf33, CACYBP, CALD1, CALM1, CALM2, CAP1, CAPS, CAPZB, CARHSP1, CAST, CAV1, CCAR1, CCDC50, CCN1, CCNB1, CCND1, CCT2, CCT4, CCT5, CCT6A, CCT8, CD47, CD59, CD63, CD9, CDC20, CDC42, CDC6, CDK1, CDK12, CDKN2A, CDKN3, CEBPB, CENPF, CENPW, CFL1, CHMP5, CHPT1, CKS1B, CLDN4, CLDN7, CLIC3, CLTA, CLTB, CLU, CMC2, COTL1, COXFA4L3, CPVL, CRACR2B, CSRP1, CST6, CSTB, CTSA, CYCS, CYP1A1, CYSTM1, DCAF13, DCTN3, DDIT4, DDX39A, DEF8, DEGS1, DEK, DHRS2, DHRS7, DNAJA1, DNAJC9, DNPH1, DPM1, DRAM2, DSCC1, DSTN, DTYMK, DUT, DYNLL1, DYNLT1, EBNA1BP2, EBP, EDN1, EDN2, EFNA1, EI24, EIF1, EIF3M, EIF4A1, EIF4G2, ELF3, ELOC, EMC9, ENO1, ENY2, EPCAM, ERBB2, ERH, EZR, FAM3C, FASN, FBLN1, FBXO32, FDPS, FHL2, FKBP1A, FTH1, FTL, FXYD3, GCHFR, GCLM, GGCT, GGH, GLRX, GLYATL2, GNAS, GPNMB, GPRC5A, GRB7, GSTM3, GTF2A2, GTF3A, GUK1, H1-2, H1-3, H2AZ1, H2AZ2, H2BC12, H3-3B, H4C3, HEBP2, HERPUD1, HES4, HLA-E, HMGB1, HMGB2, HMGB3, HMGN2, HMGN3, HNRNPA0, HNRNPA1, HNRNPA2B1, HNRNPC, HNRNPH3, HNRNPM, HNRNPR, HRAS, HSP90AA1, HSP90AB1, HSPA5, HSPB1, HSPD1, HSPE1, ID2, ID3, IFITM3, IFT25, IGFBP5, IGFBP7, ILF2, ILK, ITGB6, ITM2B, JAK1, JPT1, JTB, JUN, JUNB, JUP, KDELR2, KIF22, KPNA2, KRT18, KRT19, KRT4, KRT7, KRT8, KRT81, KTN1, LACTB2, LAMP1, LAMP2, LAPTM4A, LDHA, LDHB, LEPROT, LGALS1, LGALS3BP, LIMA1, LMNA, LMTK3, LRRC26, LSM2, LSM5, LSR, LXN, MAP1LC3B, MARCKSL1, MCUB, MDH1, MED10, MGLL, MKI67, MMADHC, MMEL1, MMP24OS, MORF4L2, MPC1, MPHOSPH6, MRPL13, MRPL47, MRPS28, MT1X, MT2A, MYL12A, MYL12B, MYL6, MYL9, MZT1, NAA20, NDUFA9, NDUFAF8, NENF, NFKBIA, NPC2, NQO1, NUCB2, NUCKS1, NUDT1, NUPR1, NUSAP1, OLR1, ORMDL2, OST4, PAFAH1B3, PAWR, PCLAF, PCMT1, PCNA, PCP4, PDCD5, PFDN4, PFN1, PGK1, PGRMC1, PLAAT3, PLP2, PMEPA1, PMF1, PPP1CC, PPT1, PRELID1, PSAP, PSMA1, PSMA4, PSMA5, PSMA7, PSMB1, PSMB6, PSMC2, PSMC3, PSMC4, PSMD14, PSMD3, PSME1, PSME2, PTGES3, PTMA, PTMS, PTPRF, PTS, PTTG1, PYURF, RAB18, RAB2A, RAB32, RAB5IF, RAB7A, RAB9A, RABGGTB, RAC1, RAD21, RAD23B, RAN, RANBP1, RBBP7, RDX, REEP3, REEP5, RFC4, RGS10, RHOB, RHOC, RNF114, RPA3, RPL12, RPL13A, RPL22L1, RPL28, RPL34, RPL37A, RPL39L, RPS12, RPS18, RPS19, RPS2, RPS27, RPS28, RPS29, RRBP1, RRM2, RSU1, RTN4, S100A10, S100A11, S100A14, S100A16, S100A6, S100A8, S100A9, S100P, SAC3D1, SAR1A, SAT1, SDF2, SDF2L1, SDHB, SEC62, SELENOM, SELENOS, SELENOW, SFT2D1, SH3BGRL3, SH3GLB1, SIVA1, SKIL, SLC3A2, SLIRP, SLPI, SMC2, SMC4, SMS, SNRPB, SNRPC, SNRPG, SNX2, SOD2, SOX4, SPINT1, SQSTM1, SRCAP, SRD5A3, SRI, SRP14, SRP9, SRSF3, SSB, STARD10, STMN1, SUMO2, SYF2, SYNGR2, TACSTD2, TAF7, TAGLN2, TAP1, TAX1BP1, TBCA, TCP1, TERF1, TES, TEX30, TFDP1, TFG, TFPI2, TGIF1, TIMM17A, TK1, TMA7, TMBIM6, TMEM106C, TMEM14C, TMEM165, TMEM40, TMEM50A, TMSB10, TMSB4X, TNFRSF12A, TOP2A, TPD52, TPM1, TPM4, TPRKB, TPT1, TRAF4, TRAM1, TRPM4, TSEN34, TSPAN13, TTC3, TUBA1B, TUBA1C, TUBB, TUBB4B, TXNL1, TXNRD1, TYMS, UBC, UBE2C, UBE2D1, UBE2E1, UBE2H, UBE2T, UBXN4, UFD1, UQCRC2, VAMP8, VCL, VGLL1, VKORC1, VPS29, XBP1, YWHAB, YWHAH, YWHAQ, ZDHHC12, ZFAND6, ZFP36L1, ZNF706, ZWINT

Column: 41598_2024_53999_MOESM3_ESM.xlsx-MCF7_C4_BASAL_GENE_SET-Unnamed_1
Genes (38): AKR1C1, AMIGO2, AQP3, CA12, CLCA2, CSTA, CXCL14, DST, FABP5, FEZ1, FLRT3, GJB5, GPX2, HTRA1, ITGA6, IVL, JAG1, KRT16, NDRG1, PI3, PKP1, PTGES, PTHLH, RHCG, S100A2, S100A7, S100A8, S100A9, S100P, SDC1, SERPINE2, SFN, SLC39A6, SLPI, SPRR1A, SPRR1B, TP63, TRIM29

Column: 41598_2024_53999_MOESM3_ESM.xlsx-SKBR3_C6_EMT_GENE_SET-Unnamed_1
Genes (120): ACTA2, ADAM12, ANPEP, APLP1, BASP1, BGN, BMP1, CADM1, CALD1, CALU, CAP2, CAPG, CD44, CD59, COL12A1, COL16A1, COL1A1, COL4A2, COL5A1, COL5A2, COLGALT1, COPA, CRLF1, CTHRC1, CXCL1, DAB2, DKK1, DST, ECM1, EMP3, ENO2, FAS, FBLN1, FBLN2, FBLN5, FBN1, FBN2, FERMT2, FLNA, FN1, FSTL1, FSTL3, FUCA1, GADD45A, GADD45B, GLIPR1, GPC1, ID2, IGFBP2, IGFBP3, IGFBP4, IL15, IL32, IL6, INHBA, ITGA2, ITGA5, ITGAV, ITGB1, ITGB5, JUN, LAMA3, LAMC2, LGALS1, LOXL1, LOXL2, LRP1, MAGEE1, MATN3, MCM7, MEST, MGP, MXRA5, MYL9, MYLK, NNMT, NOTCH2, NT5E, OXTR, PCOLCE, PFN2, PLAUR, PLOD1, PLOD2, PLOD3, PMEPA1, PMP22, PPIB, PVR, QSOX1, RHOB, SAT1, SCG2, SDC1, SDC4, SERPINE1, SERPINH1, SGCB, SLC6A8, SLIT3, SNTB1, SPOCK1, TAGLN, TFPI2, TGFBI, TGM2, THBS1, TIMP1, TIMP3, TNFAIP3, TNFRSF11B, TNFRSF12A, TPM1, TPM2, TPM4, VEGFA, VEGFC, VIM, WIPF1, WNT5A

Column: 41598_2024_53999_MOESM4_ESM.xlsx-Sheet1-GENES
Genes (5): ABTB2, ACTA2, ADAR, ANXA10, BATF2

Column: 41598_2024_53999_MOESM4_ESM.xlsx-Sheet1-Unnamed_6
Genes (5): ACOT9, ADAMTS16, BST2, CMPK2, RIGI

Column: 41598_2024_53999_MOESM4_ESM.xlsx-Sheet1-Unnamed_10
Genes (5): ADAMTS3, AGA, DDX60, DTX3L, EIF2AK2

Column: 41598_2024_53999_MOESM4_ESM.xlsx-Sheet1-Unnamed_11
Genes (5): AGPAT4, ANGPTL2, DDX60L, EPSTI1, HERC5

Column: 41598_2024_53999_MOESM4_ESM.xlsx-Sheet1-Unnamed_12
Genes (5): ALDH1A3, ANTXR1, DHX58, GBP4, HERC6

Column: 41598_2024_53999_MOESM4_ESM.xlsx-Sheet1-Unnamed_13
Genes (5): ANKRD35, ANTXR2, DTX3L, HERC6, IFI35

Column: 41598_2024_53999_MOESM4_ESM.xlsx-Sheet1-Unnamed_14
Genes (5): ANXA1, APCDD1, ENDOV, IFI35, IFI44

Column: 41598_2024_53999_MOESM4_ESM.xlsx-Sheet1-Unnamed_15
Genes (5): ANXA8L1, ARHGAP28, FAM3B, IFI44L, IFIH1

Column: 41598_2024_53999_MOESM4_ESM.xlsx-Sheet1-Unnamed_16
Genes (5): ARHGAP21, ARHGEF40, HERC3, IFI6, IFIT2

Column: 41598_2024_53999_MOESM4_ESM.xlsx-Sheet1-Unnamed_17
Genes (5): ARHGEF4, ARNT, HERC5, IFIH1, IFIT3

Column: 41598_2024_53999_MOESM4_ESM.xlsx-Sheet1-Unnamed_18
Genes (5): ARPP21, ASPN, HERC6, IFIT1, IRF7

Column: 41598_2024_53999_MOESM4_ESM.xlsx-Sheet1-Unnamed_19
Genes (5): ART3, ATP9A, HNF1A, IFIT2, ISG15

Column: 41598_2024_53999_MOESM4_ESM.xlsx-Sheet1-Unnamed_20
Genes (5): AXL, B3GNT5, IFI35, IFIT3, ISG20

Column: 41598_2024_53999_MOESM4_ESM.xlsx-Sheet1-Unnamed_21
Genes (5): BBOX1, BGN, IFI44, IFIT5, MX1

Column: 41598_2024_53999_MOESM4_ESM.xlsx-Sheet1-Unnamed_22
Genes (5): BCL11A, BMP1, IFI44L, ISG15, NMI

Column: 41598_2024_53999_MOESM4_ESM.xlsx-Sheet1-Unnamed_23
Genes (5): BMP2, BNC2, IFI6, MX1, OASL

Column: 41598_2024_53999_MOESM4_ESM.xlsx-Sheet1-Unnamed_25
Genes (5): BPI, C1QTNF3, IFIT1, OAS1, PARP12

Column: 41598_2024_53999_MOESM4_ESM.xlsx-Sheet1-Unnamed_26
Genes (5): BTG3, C1QTNF5, IFIT1B, OAS2, PARP14

Column: 41598_2024_53999_MOESM4_ESM.xlsx-Sheet1-Unnamed_28
Genes (5): C1QL2, C1S, IFIT3, OASL, PSME2

Column: 41598_2024_53999_MOESM4_ESM.xlsx-Sheet1-Unnamed_32
Genes (5): CAMK1G, CCDC80, MX1, PLSCR1, SP110

Column: 41598_2024_53999_MOESM4_ESM.xlsx-Sheet1-Unnamed_33
Genes (5): CAPN6, CCER1, MX2, PSMB8, STAT2

Column: 41598_2024_53999_MOESM4_ESM.xlsx-Sheet1-Unnamed_34
Genes (5): CCDC71L, CCND2, NAP1L5, RNF213, TDRD7

Column: 41598_2024_53999_MOESM4_ESM.xlsx-Sheet1-Unnamed_35
Genes (5): CCDC82, CD248, NPTX1, RSAD2, TRAFD1

Column: 41598_2024_53999_MOESM4_ESM.xlsx-Sheet1-Unnamed_36
Genes (5): CDH11, CDH3, OAS1, RTP4, TRIM14

Column: 41598_2024_53999_MOESM4_ESM.xlsx-Sheet1-Unnamed_37
Genes (5): CDK6, CEMIP, OAS2, SAMD9, TRIM21

Column: 41598_2024_53999_MOESM4_ESM.xlsx-Sheet1-Unnamed_38
Genes (5): CFH, CHD2, OAS3, SP110, TRIM25

Column: 41598_2024_53999_MOESM4_ESM.xlsx-Sheet1-Unnamed_39
Genes (5): CFHR3, CHODL, OASL, TRIM21, UBE2L6

Column: 41598_2024_53999_MOESM4_ESM.xlsx-Sheet1-Unnamed_40
Genes (5): CHRM2, CHRNA7, PARP12, UBE2L6, USP18

Column: 41598_2024_53999_MOESM5_ESM.xlsx-HCC38_HLAHI_vs_HLALO-Unnamed_1; 41598_2024_53999_MOESM5_ESM.xlsx-MDA-MB-468_HLAHI_vs_HLALO-Unnamed_1
Genes (40): BATF2, BST2, DDX60, DDX60L, DHX58, DTX3L, HERC5, HERC6, IFI35, IFI44, IFI44L, IFI6, IFIH1, IFIT1, IFIT2, IFIT3, IFIT5, ISG15, MX1, MX2, OAS1, OAS2, OAS3, OASL, PARP12, PARP14, PARP9, PLSCR1, PSMB8, RIGI, RNF213, RSAD2, RTP4, SAMD9, SP110, TRIM21, UBE2L6, USP18, XAF1, ZNFX1
